Source: Rummagene, which extracts columns of genes from supplementary tables. Genes are given as human symbols even where the study used another organism, and not in the table's order.

Genes (5): CDH1, RAD50, PALB2, CHEK2, BRIP1
Column: je-23-075.nxml--Gene; je-23-075.pdf-5-Gene
Caption: other breast cancer susceptibility genes have also been extensively studied in Chinese. In Table **4**  Germline mutations of other genes in Chinese with BRCA1/BRCA2-negative breast cancerTP35BRIP1PALB2CDH1CHEK2RAD50NBS1

Paper: PMC3700245
